Paper: PMC4421988
Gene lists read by software from the paper's tables and supplementary files (Rummagene). Names were converted to human gene symbols, whatever the organism studied; row order is not kept.

Column: 12885_2015_Article_1356.nxml--Gene_name
Caption: In addition, by using Metacore GeneGo analysis, 6 known WT1 target genes and **2**  Fold changes in expression of known p63 target genes in response to WT1 and p63 gene knockdown in FaDu cellsSFNSkp2CADFjx1INPP4BCITED2TGM2PLAC8GDF15IGFBP3
Genes (17): MCM3 NGFR MMP7 CXCL8 TOB2 SFN TIMP2 RFC3 SMAD6 CITED2 RARRES1 LDOC1 MCM5 TGM2 CDKN1B IGFBP3 RGCC
